Source: Rummagene, which extracts columns of genes from supplementary tables. Genes are given as human symbols even where the study used another organism, and not in the table's order.

Genes (7): ATP5PF, F2, F3, F5, F7, F8, F9
Column: evae222_supplementary_data.pdf-6-F0

Paper: PMC11500718
